Paper: PMC6135800
Gene lists read by software from the paper's tables and supplementary files (Rummagene). Names were converted to human gene symbols, whatever the organism studied; row order is not kept.

Column: 41467_2018_6134_MOESM4_ESM.xlsx-Supplementary_Data_2-Unnamed_10
Caption: of the H score for MLC S19 phosphorylation (MLCpS19) from DLBCL patients. n = 7**2**  Supplementary Data 2
Genes (24): AHR, SCGB3A1, EIF5B, GKAP1, BCL3, CCL2, SOCS3, FGA, UPK3B, GGTA1, STAT3, FOS, FMOD, CLDN4, FGB, REG3G, CHI3L1, ACSS2, FGG, CEBPD, CLCN3, CEBPB, SOX2, PALM2AKAP2

Column: 41467_2018_6134_MOESM4_ESM.xlsx-Supplementary_Data_2-Unnamed_11
Caption: of the H score for MLC S19 phosphorylation (MLCpS19) from DLBCL patients. n = 7**2**  Supplementary Data 2
Genes (28): PNP, ATF3, FBLN1, NPC1, PIK3R1, C2, ZFP36, PLPP3, IDE, SLC2A14, FADS2, DNAAF1, WIF1, FOXJ1, PFKFB3, ABCA1, OSMR, RNF149, ARHGDIG, UGCG, CEBPD, MBD1, EFNB2, IGFBP5, PTGER4, PLSCR1, SOD2, DNALI1

Column: 41467_2018_6134_MOESM4_ESM.xlsx-Supplementary_Data_2-Unnamed_12
Caption: of the H score for MLC S19 phosphorylation (MLCpS19) from DLBCL patients. n = 7**2**  Supplementary Data 2
Genes (20): COL1A2, ADM, AGT, BPIFA1, AACS, RBP1, EFNA1, MAFF, SOCS3, DHCR24, STAT3, AFG2B, PLPP3, XBP1, ICAM1, AKAP12, CYP2S1, SMAD1, SLPI, MUC5B

Column: 41467_2018_6134_MOESM4_ESM.xlsx-Supplementary_Data_2-Unnamed_13
Caption: of the H score for MLC S19 phosphorylation (MLCpS19) from DLBCL patients. n = 7**2**  Supplementary Data 2
Genes (18): GNA14, SERPINB3, STEAP4, JUN, LIPG, STEAP1, FEM1C, SFN, BCL6, CFAP45, GDPD2, DUSP5, PER1, TEAD4, TRIB1, PRKAR1B, CP, SCNN1B

Column: 41467_2018_6134_MOESM4_ESM.xlsx-Supplementary_Data_2-Unnamed_14
Caption: of the H score for MLC S19 phosphorylation (MLCpS19) from DLBCL patients. n = 7**2**  Supplementary Data 2
Genes (11): CTXN1, DNAH1, KLF11, THBS1, BCL3, CIDEA, RARRES2, DCAF12L1, CALML4, PLIN3, GABRP

Column: 41467_2018_6134_MOESM3_ESM.xlsx-Supplementary_Data_1-Unnamed_1
Caption: in vivo tumorigenicity. The tumor cells were harvested and cultivated as a subline named HT-**1**  Supplementary Data 1
Genes (426): ATRN, EVI2A, SLFN5, FSD1L, SPIN2A, PPTC7, MGA, RYK, PEX13, TMED4, TRIQK, LARGE1, RAB3IP, SOX7, HYCC2, CARNMT1, PIGX, KLHL27, VPS13A, FAM76A, NAPEPLD, SLC2A6, CAMSAP3, FGD3, RALBP1, ARMCX4, DNAJC10, SRR, NCOA1, NXPH2, CYCS, CX3CR1, CHLSN, ADAM28, MMAA, SCAPER, PPP1R37, WASF1, ORAI2, NEDD4L, MICU3, PPP2R5C, HNRNPM, RTKN2, MS4A1, RBBP4, WDR77, GABRB2, CDKN2D, ELP2, ATP2C1, RNF175, LAMP3, NRROS, RINT1, TMEM63A, GANC, MTBP, LPP, NBEA, MEX3A, DYNC2I1, CHI3L2, EID3, GHRH, DENR, APC, ADGRL1, RABL3, SH3BP2, NDUFAF7, TMF1, CDC23, KDM1B, USP2, TCERG1, DDR2, IL23R, NOCT, ARPC3, PAGR1, NCAM1, ESCO2, COL4A4, GLT8D1, DLG2, EXOSC3, NDUFA5, PPP1R11, KCTD21, INTS6L, ARFIP1, PCM1, HPS3, ELAVL1, IFT57, CLK1, CRYGS, ITFG1, PLEKHA8, MTHFD2L, RB1CC1, SDHAF3, NPHP3, CAMK1D, GATC, NUDT5, MYOT, CKAP2, MED13L, LSM14B, MBNL3, ZFYVE16, ANKEF1, ELOC, SMTNL1, FLI1, WDR89, RAP2C, POLR3K, TNRC6B, LYSMD2, RNF144B, LUM, USP18, JMY, EXOC3L4, SFMBT1, ACSL1, RAB33B, STXBP4, PDS5A, CCDC91, MTHFR, LTB, IGF1R, TAGAP, HERPUD2, GAS1, MYO5A, CNOT8, NUDCD1, DENND5B, PPM1L, KCNQ5, SRSF5, OSTM1, DHX57, B4GALT6, GBA3, NUP58, C5orf24, ZNF503, FAT3, NFIC, WDR41, WDR73, ITCH, VEZF1, ZNRF1, TAX1BP1, RAD18, IQCH, ZNF785, DMPK, DCAF10, EPB41, UNC13D, ZNF354B, MIER3, CALML4, MTFR2, HNRNPD, RHOH, IKBIP, RGMA, AMBRA1, ARHGEF37, KCTD12, HNRNPUL2, XRCC2, CFDP1, UBE3B, RAB14, RASAL2, KDM6A, RNF207, TLCD5, IPO5, TMPRSS6, UBE2J1, USP48, ATP8B3, USPL1, ATM, QKI, RNF17, FUOM, DENND4C, NAV2, NKTR, FAF1, SLC7A11, SLC36A4, RAC1, BRAP, ESAM, GDF11, DHRS9, AOC3, EIF3M, SMARCA4, LY9, CFL1, GNL3, GPR107, CATSPERT, ZGPAT, ATP8B2, COL8A2, RHOBTB2, SNX8, LZTS2, DCUN1D1, TSR1, ZNF197, UBE2Z, UBASH3A, DIP2C, ADGRA2, FCRLA, CIMAP1B, CCSAP, CNPY3, PPM1B, RPRML, TRIM14, TAF3, CFAP44, EMSY, SCFD2, DCAF1, SS18, JDP2, SLC39A3, ZNF138, CNTN1, TCF7L2, EEA1, ZNF326, DGKE, HERC4, MRPL30, CACYBP, FBRSL1, SERPINB1, ERAP2, ACSL4, EFNB2, MPC2, ZFY, DNAJC21, OTUD7B, NDRG3, IGF2BP3, ZFX, SART1, ADORA3, METTL8, C18orf54, NR2F6, COPS8, ZNF519, ECE1, BICD1, SNAPC5, NUS1, SSBP3, SLITRK6, MAP4K3, PAWR, GID4, SPATS2, POLK, ITPR2, GATM, ETNK1, ALG13, ZNF683, XRN1, ZCCHC2, AZGP1, NUCKS1, PPP1CB, ITGAL, ZNHIT2, RBPMS, TXLNB, USP45, PTPN22, COBLL1, RHOQ, NAPA, DCAF17, ARL5A, KATNBL1, GCFC2, STYX, RHEB, PPP1R3F, HSD17B12, ITGA6, FAM3C, CHML, TLK2, PBRM1, POMGNT2, ZNF93, CDC25A, DNAI1, MTRF1, CD82, ICAM1, CCDC106, KPNA4, DPF1, CTSS, NIN, KCMF1, LRRC73, FAR1, ESR2, MAP2K5, MAP2K7, IPMK, GPR180, LCOR, LRPAP1, TACC1, ATG10, GRHL1, SFXN3, RRM2B, SPOP, RIC1, TMEM67, PSMC2, CCDC15, PACSIN3, RECQL, TNFSF15, INPP5F, ITGA8, DHFR2, ZNF160, RFX3, MACF1, GNAQ, SPIN1, PATJ, SKIL, CUL5, SUMO1, RUFY2, ZEB2, HIVEP3, STAM2, EIF3H, FAM3D, LRP10, ENTPD4, SNRNP48, APLF, NSUN6, ZNF254, CTSC, CCNY, TAF13, TLE4, KPNA6, SMURF2, DOHH, ESRP2, CXorf38, MTRFR, EHD4, MAP3K1, MAPKAPK2, CUEDC1, RALGPS2, ADK, VAV3, LAPTM4B, CFAP97, COA1, N4BP3, MAP3K2, DEPDC4, CREBZF, HNRNPH1, DDX3X, CISD2, CD22, NLN, TUT4, BLZF1, MARK3, TGDS, GPATCH2, FAM13A, DIMT1, FXR1, RBMS1, SEMA6C, PTPN2, ZNF414, ZNF827, NBN, ZNF114, TJP2, CHIC1, LSAMP, CYLD, KAT6B, GPR75, PCNX4
